Paper: PMC11141632
Gene lists read by software from the paper's tables and supplementary files (Rummagene). Names were converted to human gene symbols, whatever the organism studied; row order is not kept.

Column: sciadv.adk1894_sm.pdf-0-Target
Genes (24): TACSTD2 DPEP3 PRLR NCAM1 FGFR3 HAVCR1 DLL3 EGFR LRRC15 CD70 GPR20 EFNA4 FGFR2 GUCY2C ERBB2 NOTCH3 MUC16 SLC44A4 FOLH1 AXL ENPP3 STEAP1 CEACAM5 MUC1
